Source: Rummagene, which extracts columns of genes from supplementary tables. Genes are given as human symbols even where the study used another organism, and not in the table's order.

Genes (740): MED12, CT47B1, SLC25A53, GPR173, HPRT1, USP9X, AMOT, CT47A6, CT47A2, ZCCHC18, ZNF185, ATP7A, RS1, SCML1, CLDN34, ATP2B3, PHKA2, RPL10, CDKL5, ZXDB, FAM236B, RTL5, SYTL4, HUWE1, ZNF182, PPP1R2C, MSN, CLIC2, NAP1L2, CXorf49B, CXorf51A, TIMM8A, RTL8A, SMIM10, GSPT2, ZNF280C, EBP, BRS3, ARHGEF9, BCLAF3, GAB3, SSX3, VCX2, TSPYL2, USP26, FAM133A, TCEAL2, PRRG1, AMELX, TAB3, CD40LG, MAGT1, NKAP, MAGEA4, SPIN2A, TMEM47, GAGE12E, ATP6AP1, GAGE2E, SLC9A6, CLDN2, DUSP21, NEXMIF, ZNF449, SMIM10L2B, TAF7L, KIF4A, CT47A11, MAGEA12, ZDHHC15, XAGE1A, SH2D1A, ZDHHC9, AIFM1, NYX, F8A3, GAGE13, RAI2, NXF2B, SYAP1, ZBTB33, CTPS2, PAGE4, ENOX2, SLITRK4, MORC4, WNK3, EGFL6, CD99L2, SSX1, OPN1MW2, RPGR, ARSL, TCEAL7, CNGA2, CSAG2, UBE2NL, P2RY10, MORF4L2, XIAP, NOX1, SPACA5B, GUCY2F, IL13RA2, SPRY3, CAPN6, GPR174, TBL1X, HSFX2, KLHL34, FAM236C, CETN2, DCAF12L2, NLGN3, DHRSX, GPRASP2, ELF4, F8, RBM3, GAGE12G, SOX3, TBX22, DGKK, IL13RA1, LHFPL1, PLP1, SUV39H1, RBM10, MTMR1, SHOX, SPANXB1, ZMAT1, AR, CASK, NAP1L3, RTL3, SPANXN2, WAS, RLIM, SRPX, BMP15, SPANXA2, GAGE12F, TEX13A, DDX53, ZMYM3, VSIG1, SLC25A14, TAF9B, SLC25A6, TBC1D8B, DNASE1L1, ZBED1, CT47A7, CBLL2, CT47A10, XAGE1B, SSX4B, LRCH2, IRAK1, F9, C1GALT1C1, DCAF12L1, FAM9C, RIPPLY1, NONO, ZNF630, CXorf51B, MID2, IL9R, ARX, EDA, ETDB, ZNF75D, TMEM185A, ARMCX2, ZCCHC12, GYG2, TCEAL9, TCEAL3, SLITRK2, MAGEA2B, VCX, CT45A6, PNPLA4, GATA1, SPANXC, TENT5D, MAGEA8, CXorf49, LONRF3, CENPVL3, BCORL1, REPS2, HTR2C, TMSB15A, MID1, KDM5C, SPANXN3, DMD, PRPS2, OGT, RHOXF2B, KCNE5, BCAP31, CFAP47, FAM236D, IGSF1, RNF113A, ARMCX4, ATXN3L, PPP2R3B, SYP, ARMCX5, MTCP1, STARD8, MPP1, CT45A3, WWC3, PABPC5, TXLNG, FAM236A, PCYT1B, SEPTIN6, SLC16A2, CT45A5, NRK, XAGE3, SLC25A43, EIF2S3, FTSJ1, PHKA1, GAGE12J, DCAF8L2, OPN1MW, EDA2R, FAM156A, AFF2, SMS, PABPC1L2B, MAGEB5, COL4A6, PNMA6F, FAM47C, KLHL13, FOXP3, UBQLN2, PDZD11, TFDP3, TCEAL8, POLA1, TCEAL4, CTAG1B, NSDHL, BEX1, XPNPEP2, FAM50A, IQSEC2, CCDC120, PAGE5, IDS, PIN4, ATRX, SLC7A3, GJB1, FLNA, MAGEB4, DYNLT3, ITGB1BP2, SRPK3, RHOXF2, CT47A5, ZNF711, H2BW2, MTM1, CT45A2, SHROOM4, CLTRN, CXCR3, TCP11X1, PRICKLE3, PLXNA3, MXRA5, ARHGAP6, OCRL, CHM, MSL3, KLHL4, GLA, NUDT11, SMARCA1, AMMECR1, ARMCX6, ARAF, SOWAHD, ARHGAP4, MAGEA2, UPF3B, DLG3, CRLF2, RTL8C, DIAPH2, KLF8, ZNF81, UBA1, ARSF, CT47A3, MAGEE1, FAM9B, NR0B1, ARSD, PABPC1L2A, GLUD2, CYSLTR1, CYLC1, PHF6, SYTL5, JADE3, ZNF275, CHRDL1, UBL4A, APOOL, PAGE2, DDX3X, FAM47A, ARMCX1, OPHN1, ZFP92, TRMT2B, SYN1, TRPC5, INTS6L, TCEAL5, SSX4, GDPD2, CTAG2, HEPH, SPACA5, RBMX, USP51, SATL1, SNX12, MAGEB17, EFNB1, SAGE1, STK26, PLAC1, ETDC, SPANXD, HCFC1, BEX3, FRMPD4, RAB9A, CHIC1, RRAGB, IL1RAPL2, IL2RG, BMX, LANCL3, VEGFD, MAP7D3, GLRA2, HNRNPH2, CYBB, CENPVL2, SASH3, GPRASP3, BRWD3, FMR1, VGLL1, RBM41, IL3RA, ELK1, EIF1AX, PRRG3, PNCK, NHSL2, TMSB15B, MCTS1, ADGRG2, CT45A8, CT47A1, FGF13, MAGEA9, FAM47B, TENM1, TCEANC, MAGED4, TRO, GPR82, BEND2, IDH3G, CENPVL1, SLC10A3, NXT2, SLC9A7, SHROOM2, DCX, ARHGAP36, ATP11C, MAGIX, CT45A9, MAGEA10, PRKX, CSAG3, GABRE, LPAR4, MAGEE2, DMRTC1, HSFX1, H2AB2, ABCD1, LAGE3, TCP11X2, PGRMC1, OTUD5, TEX28, TIMM17B, CD99, DMRTC1B, RTL9, RPS6KA3, IKBKG, ZRSR2, ASMTL, DUSP9, RPL39, PPP4R3C, NAA10, ITIH6, FRMPD3, ATP1B4, CLCN4, MAGEB10, CACNA1F, ZIC3, TRAPPC2, L1CAM, MTMR8, CT45A7, UPRT, PLP2, ATG4A, TLR8, GAGE2A, CTAG1A, SERPINA7, ASB9, RTL8B, F8A2, PNMA3, PHEX, COX7B, CSF2RA, PLS3, PIGA, PCDH11X, ACTRT1, SSX2, STAG2, RTL4, PDK3, ITM2A, MAGEC1, MAP3K15, HDAC8, TBC1D25, MBNL3, CT47A8, CSTF2, GLOD5, ASMT, BRCC3, PPP1R3F, XAGE2, APOO, RAB40AL, PGAM4, PAK3, RPS4X, PRPS1, TSC22D3, SLC6A14, ARSH, PNMA6A, GAGE10, S100G, TLR7, TREX2, GPC3, YY2, CCDC160, VAMP7, LDOC1, FGD1, GAGE12D, TMEM35A, KDM6A, SH3KBP1, PPEF1, FAAH2, TEX13D, GAGE1, HSFX3, MAGEB18, WDR45, ZNF674, RAB9B, PNMA6E, GPR119, ZXDA, SPIN4, FOXO4, FUNDC2, MAGEA9B, MAGEA11, ESX1, ZNF41, GABRQ, BEX5, ZNF157, PRDX4, RAP2C, MAGEC3, GDI1, DIPK2B, MAGEB6, RAB39B, SMIM10L2A, RPA4, UTP14A, PORCN, CCNQ, CT55, NKRF, CT47A9, OR13H1, OPN1MW3, CCNB3, SLC35A2, NXF2, CT45A1, MAOA, ZC3H12B, H2BW1, AVPR2, FOXR2, ARL13A, FAM9A, MID1IP1, ACSL4, FRMD7, ERCC6L, MECP2, OTC, CT47A4, AP1S2, MAGEA6, NHS, TAF1, XAGE5, CDX4, AWAT1, GK, MAGEB2, SH3BGRL, BTK, RHOXF1, MAGEB3, EOLA1, HMGB3, TMLHE, UBE2A, P2RY4, OTUD6A, PIM2, NXF3, FTHL17, FUNDC1, NCBP2L, MAGEH1, SPIN2B, F8A1, ETDA, TGIF2LX, FAM3A, NLGN4X, KRABD4, EOLA2, ARMCX3, HSFX4, RPL36A, GPM6B, GRPR, PHF8, MAOB, HSD17B10, ARR3, COL4A5, MPC1L, VCX3A, USP27X, GAGE12H, SCML2, XKRX, GRIA3, DGAT2L6, RPS6KA6, KCND1, YIPF6, FGF16, SSX7, PTCHD1, GAGE12C, CHST7, PGK1, MAGEB1, BCOR, SLC38A5, MAGEA1, ASB12, CDK16, GPR50, SAT1, TCEAL1, HS6ST2, CT47A12, ASB11, AMER1, FAM156B, P2RY8, RIBC1, RAB33A, XK, MAGED2, AGTR2, TMSB4X, MAGED4B, KLHL15, GABRA3, PASD1, PQBP1, PNMA5, TEX13C, RAB40A, MAP7D2, MMGT1, PLCXD1, ZCCHC13, SSX5, TNMD, PAGE1, PLXNB3, GPC4, IL1RAPL1, SPANXN4, PSMD10, CNKSR2, TFE3, RNF128, TCEAL6, PWWP3B, FHL1, PCDH19, PAGE3, SLC25A5, FAM120C, SSX2B, RBBP7, DACH2, IGBP1, ZFX, GNL3L, CT45A10, NALF2, KIAA1210, MAGEC2, ACE2, ABCB7, H2AB1, H2AB3, SLC6A8, MAGEA3, GPR101, BEX2, USP11, BGN, TSPAN7, SRPX2, NUP62CL, CITED1, TKTL1, TIMP1, PAGE2B, EFHC2, SPIN3, AWAT2, GPRASP1, CA5B, OPN1LW, NUDT10, APEX2, ARHGEF6, TSPAN6, PDZD4, DRP2, ERAS, RBMXL3, SMC1A, PDHA1, ADGRG4, RBMX2, PJA1, SPANXN5, HDX, G6PD, CUL4B, DCAF8L1, CLCN5, ALAS2, AKAP4, MAGED1, LAMP2, PRAF2, CSAG1, VCX3B, WDR13, GPR34, MAGEB16, POU3F4, MCF2, SPANXA1, STS, SPANXN1, RAB41, TEX13B, HDAC6, PFKFB1, DOCK11, IRS4
Column: 41467_2022_34264_MOESM6_ESM.xlsx-S3ab-Unnamed_7

Genes (799): PWWP3B, TEX13A, PLP1, GAGE2E, HDAC8, GAGE12J, CXorf51A, RTL8A, MECP2, RTL4, NAP1L3, CCDC160, NONO, LRCH2, PFKFB1, SPANXN5, WWC3, SLC35A2, SLC25A6, UPRT, RIPPLY1, AKAP4, KLF8, MPP1, HMGN5, NDP, TCEANC, MAP3K15, FRMPD3, GAGE13, KRABD4, PABIR3, CXorf65, P2RY8, OTUD5, PDZD4, DCX, NHS, CASK, SNX12, APEX2, TCP11X2, APOO, EGFL6, GATA1, CLTRN, RAB9A, ARAF, CT45A9, LPAR4, NXF2B, GPKOW, ARHGEF9, PGK1, VCX, CXCR3, FAM156A, RNF113A, DIPK2B, ZNF630, CT47B1, VCX3B, SERTM2, CLDN2, F8A2, PNMA6E, ZCCHC18, KDM5C, PGAM4, BTK, MBTPS2, MED14, BEX3, NCBP2L, ASB9, PAGE3, PNPLA4, KCND1, VSIG1, ITM2A, MAGEB5, H2AB3, H2BW1, COL4A5, TMEM47, LDOC1, FTSJ1, FAM50A, TBX22, SPIN3, GYG2, ARMCX4, ITGB1BP2, ATG4A, GAB3, TCEAL1, SPIN4, MAGEC1, GAGE12E, HEPH, PPP1R3F, SSX4B, GPC3, IL13RA2, GDI1, DYNLT3, CT47A8, APLN, HSFX3, PBDC1, RP2, SPANXD, GUCY2F, ELK1, ETDB, ERAS, MAGEB16, GRIPAP1, DUSP9, GPR143, ETDC, DHRSX, ZNF711, BMP15, DNASE1L1, SYTL4, NUDT10, BCLAF3, PPP2R3B, YIPF6, GABRQ, SRPK3, GPRASP3, CT47A7, SPANXN3, ASMT, ZFX, ESX1, BRS3, SSX3, IDH3G, SPIN2B, SCML1, SPANXN4, GAGE12F, ZIC3, KLHL13, IL3RA, HUWE1, NOX1, H2AB2, UBE2NL, SMPX, SSX2B, ARR3, NUP62CL, ATXN3L, SMC1A, RPA4, CT45A5, CMC4, SLITRK4, EDA, DGAT2L6, TMEM187, ASB11, HDX, SOWAHD, INTS6L, FAM236B, ZNF157, SPANXC, NR0B1, TRPC5, MAOB, IL13RA1, NKAP, ARHGAP4, OPHN1, PABIR2, TMSB4X, GAGE12G, MAGEA9, EIF1AX, MAGEB6, DRP2, MAGEA8, RTL9, FAM236A, SLC7A3, TSPYL2, SPANXN1, MORF4L2, STK26, TIMM17B, KLHL15, FAM133A, CTAG2, CTAG1A, PRRG3, ADGRG4, HSD17B10, ARX, FATE1, MSL3, CACNA1F, PABPC5, SLC9A7, PHEX, HSFX4, CENPVL1, IL1RAPL1, RPL10, CD40LG, GAGE2A, NALF2, WDR45, TMEM164, FANCB, IGSF1, FHL1, TSC22D3, TRO, FAM9B, MSN, TMSB15B, ELF4, TREX2, ARMCX5, TCEAL7, RTL5, DMRTC1, CXorf51B, OTC, CYLC1, ACOT9, CSTF2, ARSF, SYN1, JADE3, CCNQ, SLC25A53, TENT5D, MAGEE2, RAI2, IL2RG, BRCC3, OPN1MW2, OTUD6A, MAGEA10, ATP6AP1, S100G, TCEAL3, RPS6KA3, BEX2, TMEM35A, RBMXL3, MAGT1, PNMA6A, PJA1, CITED1, NXF2, ATP1B4, RBM10, RHOXF1, CT45A1, TCEAL2, SPIN2A, TCEAL4, TCEAL6, CT45A2, TCEAL8, PLP2, MTCP1, TEX13D, TIMP1, CDK16, NYX, GAGE10, TMEM31, FGF16, SLC25A14, AFF2, EDA2R, CT47A12, PRAF2, HAUS7, IQSEC2, GNL3L, OFD1, AWAT2, VEGFD, XAGE1B, CYBB, NXF3, SLC16A2, RTL8C, FAM120C, SEPTIN6, TEX28, EOLA1, TAF9B, CT47A11, FAM47A, MAP7D3, CTPS2, DACH2, USP9X, BEX5, PHKA1, ACTRT1, DCAF8L1, ZNF81, PLCXD1, STARD8, FRMPD4, AMELX, TRPC5OS, TFDP3, IDS, HPRT1, ANOS1, OPN1MW3, MID1, ZNF41, VCX3A, CXorf38, IGBP1, CSAG2, CFP, TFE3, ARHGAP6, PAGE2B, FAM236D, OPN1LW, L1CAM, TSPAN7, SAGE1, FAM47B, PDZD11, TLR8, CT47A1, XAGE2, SPANXA2, XK, TMEM255A, UBQLN2, CYSLTR1, SMIM10L2A, FOXR2, ARMCX2, MTMR8, ERCC6L, ARSL, MAGED1, CLDN34, GCNA, CT47A2, WNK3, SSX7, ZRSR2, POU3F4, RAB9B, GPR82, OPN1MW, UBE2A, PRPS2, VCX2, PCSK1N, MAGEA1, SYP, SPANXA1, CENPVL2, MCTS1, TAB3, MAGEA6, CCDC22, NXT2, MED12, MAGEB18, USP26, ZC3H12B, PIGA, ZBTB33, PPEF1, EBP, BCAP31, BMX, MAGEE1, DNAAF6, LAGE3, BEND2, ARL13A, COX7B, ZFP92, RPS6KA6, TCEAL5, MAGEB4, PRPS1, NRK, MTMR1, SUV39H1, ATP6AP2, MAGEA3, REPS2, SSX5, MAGEA11, TBC1D8B, MAGEB17, AKAP14, RTL3, MAGEB10, SHROOM4, LONRF3, ARMCX1, PNMA6F, CPXCR1, PSMD10, MAGEA4, MCF2, MAGEB3, PAGE1, CTAG1B, PRKX, FMR1NB, KCNE5, SMIM10L2B, DGKK, TRMT2B, GABRA3, ZNF75D, ZNF449, ATP7A, HNRNPH2, RIBC1, LHFPL1, FOXP3, RBM3, NDUFA1, STS, RAB41, PHF8, CBLL2, CT47A5, DLG3, KDM6A, ARHGEF6, ZMAT1, CXorf49, WDR13, VAMP7, AIFM1, FAM156B, SLITRK2, RADX, PIM2, ZC4H2, FOXO4, ARSD, SH2D1A, GPR101, KIAA1210, DDX3X, THOC2, PGRMC1, ITIH6, SHOX, DKC1, MAMLD1, CUL4B, PAK3, MAGEC3, KLHL4, EMD, XAGE5, GPR34, SMARCA1, MXRA5, FGD1, APOOL, UTP14A, SMS, RLIM, SHROOM2, PIR, MOSPD1, ASMTL, FUNDC1, TAF1, DOCK11, OCRL, G6PD, FAM9A, ENOX2, LAS1L, ZNF280C, CT55, TNMD, UPF3B, P2RY4, PCDH19, ATRX, CHST7, ACSL4, SOX3, NAA10, POLA1, RHOXF2, VMA21, ALG13, GJB1, VSIG4, FAM3A, ZDHHC9, XG, PRRG1, CENPI, CETN2, RBM41, RPGR, YY2, CRLF2, CT45A6, SYTL5, VCF2, SSR4, TEX13B, CT45A8, PAGE4, RBBP7, GAGE12D, SATL1, FTHL17, FAAH2, GEMIN8, ZXDA, MAGIX, CT47A3, RPL36A, PCYT1B, FRMD7, BCOR, IRAK1, CXorf58, ABCB7, TASL, BCORL1, ADGRG2, GABRE, CHRDL1, ACE2, F9, AP1S2, SYAP1, TCP11X1, RPL39, PPP1R2C, HSFX1, EFNB1, CCNB3, VGLL1, KLHL34, PNMA5, NUDT11, PHKA2, NLGN4X, CT47A10, PNMA3, RAB40AL, RHOXF2B, GLRA2, ZDHHC15, PAGE2, PDHA1, GPR174, TENM1, MOSPD2, VBP1, CT45A3, CT47A9, ZMYM3, MPC1L, AWAT1, CSAG1, BGN, IRS4, DMRTC1B, PRICKLE3, GPR119, GSPT2, GAGE12C, NLRP2B, TCEAL9, NAP1L2, FAM9C, MAGEB2, DCAF12L2, ZXDB, MAGEA12, TKTL1, RNF128, HCCS, USP11, GPRASP1, GDPD2, MAGED4B, CLCN4, CT47A6, RGN, CHM, MAGED2, HCFC1, TSPAN6, PNCK, PLS3, EOLA2, ZCCHC13, USP27X, AR, SMIM10, UBA1, F8A3, PAGE5, UBL4A, CT83, ZNF275, GPR173, SLC6A8, RAB33A, TEX13C, GPM6B, FLNA, MAGED4, ZNF182, H2BW2, SLC10A3, RAB40A, TGIF2LX, MTM1, IL9R, SPACA5B, MBNL3, MAGEA2, SLC9A6, MAOA, SH3BGRL, CENPVL3, CLCN5, EFHC2, RTL8B, PLXNB3, PORCN, GPR50, XKRX, HTATSF1, SPANXN2, RRAGB, WAS, SCML2, FAM47C, CD99, ZNF185, F8A1, TIMM8A, LANCL3, TMSB15A, HSFX2, FAM236C, GAGE12H, BEX1, PRR32, CDX4, F8, MAGEB1, PCDH11X, SSX4, SLC6A14, MMGT1, XAGE1A, RPS4X, ZNF674, WDR44, AMER1, RAB39B, IKBKG, SLC25A43, MAP7D2, CNGA2, TLR7, UXT, AMMECR1, CCDC120, GPC4, SMIM9, MAGEA2B, FGF13, TAF7L, PUDP, FMR1, STAG2, DDX53, NSDHL, MORC4, TEX11, CDKL5, NEXMIF, PQBP1, MAGEA9B, RS1, FAM199X, AMOT, EZHIP, GTPBP6, ASB12, GLA, DUSP21, AGTR2, GAGE12B, CXorf49B, PABPC1L2B, TXLNG, MAGEH1, ARSH, CSF2RA, AKAP17A, ALAS2, SRPX, ABCD1, CXorf66, NBDY, TBL1X, PABPC1L2A, SLC38A5, H2AP, PPP4R3C, RAP2C, HTR2C, ZBED1, OGT, P2RY10, BRWD3, USP51, SPANXB1, EIF2S3, RENBP, SASH3, DCAF8L2, TRAPPC2, CT47A4, ETDA, IL1RAPL2, LUZP4, PIN4, NKRF, LAMP2, NHSL2, XAGE3, DMD, PLXNA3, CT45A7, AVPR2, CD99L2, CNKSR2, MAGEC2, H2AB1, SAT1, C1GALT1C1, BEX4, SPRY3, GRPR, CAPN6, DCAF12L1, OR13H1, RBMX2, XIAP, NDUFB11, PASD1, ARMCX6, PRDX4, CSAG3, CA5B, SLC25A5, FUNDC2, CFAP47, PLAC1, ZCCHC12, PHF6, GK, SPACA5, CHIC1, ARMCX3, TMEM185A, GAGE1, GLOD5, GRIA3, MID1IP1, CT45A10, TBC1D25, ARHGAP36
Column: 41467_2022_34264_MOESM6_ESM.xlsx-S3c-Supplementary_Figure_3c; 41467_2022_34264_MOESM6_ESM.xlsx-S8a-m-Supplementary_Figure_8a-m

Genes (714): SPANXA2, F8, ATG4A, BCLAF3, HCFC1, GPR119, MAGEB3, LDOC1, TRMT2B, CXCR3, ELF4, HDX, PDHA1, RNF113A, SMIM10, MAGEA10, VAMP7, GNL3L, TMSB4X, CCDC160, DHRSX, RS1, SH3BGRL, PLS3, BRS3, CHIC1, C1GALT1C1, SEPTIN6, SLC25A53, IDS, TEX13B, FAM156A, BCOR, ACTRT1, ZMAT1, ZIC3, CT45A8, PCYT1B, VCX, CNGA2, ZNF449, BRCC3, TCP11X1, BEX2, CT45A9, CXorf51B, IL2RG, CSAG3, MAGEB2, MBNL3, ITIH6, H2AB1, SPANXD, FAM133A, FAM120C, RPL39, MAGEC1, ARHGEF9, MTM1, ZBTB33, CLDN2, SLC38A5, LHFPL1, PRICKLE3, ZXDB, PRKX, ERCC6L, CASK, DACH2, UTP14A, BTK, NXF2B, MAGED4, KLHL15, OPN1LW, NXF2, PLP2, APOOL, GPC4, ARHGEF6, OR13H1, FGF16, FAM50A, NYX, CUL4B, CT47A12, RAB39B, MTCP1, CXorf49, LONRF3, SPANXC, ARMCX5, HSD17B10, XAGE5, CT45A7, TAF7L, PHEX, ZXDA, TCEAL7, RRAGB, TKTL1, POU3F4, MAGED1, TXLNG, TEX13A, GABRE, SSX3, MAGEA11, CD99L2, ARL13A, OPN1MW3, SOX3, MAOB, SYP, SLC10A3, PLXNA3, H2BW1, ZDHHC15, KLHL34, RTL8A, USP11, FAM236D, TRPC5, PPP1R2C, SMARCA1, DIPK2B, IRAK1, CT45A1, CDKL5, USP51, FTSJ1, XAGE2, MTMR1, AKAP4, MORF4L2, FAM9C, TEX13D, MAGEA12, AGTR2, TBC1D25, MAGEA8, LANCL3, DCX, PPP1R3F, RAB33A, MECP2, CD99, FOXO4, MSL3, GATA1, ATP7A, ACE2, JADE3, TIMM8A, ZNF674, BEX1, CYSLTR1, PRAF2, SCML2, DMRTC1, GRPR, NKRF, CT45A10, TAB3, FAM236C, CENPVL2, RPA4, FGF13, RHOXF2, IL13RA2, GYG2, NR0B1, RIPPLY1, OPN1MW2, RIBC1, SRPX, UBE2A, XAGE1A, TFE3, RAB40A, PCDH19, SCML1, AVPR2, IL9R, PAGE2, TSPAN7, PAGE2B, ATP1B4, UPRT, DUSP9, ARR3, MED12, VSIG1, ARHGAP4, SLC35A2, TLR8, AMOT, ZNF75D, FUNDC2, ZRSR2, GPC3, SLITRK2, ASMTL, RPGR, MAGEB1, MAGEA6, ABCB7, NUP62CL, CITED1, OTUD5, MAGIX, RBM10, SNX12, CT45A2, FUNDC1, TLR7, VGLL1, ITGB1BP2, LRCH2, FOXP3, PGK1, PNPLA4, MAGEC3, CLCN4, CNKSR2, PPEF1, ZBED1, GAGE12B, ZNF280C, GPR82, ABCD1, S100G, IRS4, GABRA3, CSAG2, GSPT2, APOO, BMX, PNMA6E, PNCK, NRK, PABPC5, ZNF81, RAB9A, DDX53, CAPN6, DCAF12L2, CT47A6, CFAP47, ARSH, RBM41, DOCK11, CSF2RA, H2AB2, SPANXA1, DCAF8L2, PASD1, NEXMIF, SPIN2B, TBX22, NXT2, ARMCX3, VCX3B, DGKK, PRDX4, EIF2S3, MAGEC2, FRMPD4, ARMCX2, SLC25A43, PIM2, ARSD, CLDN34, AMMECR1, NUDT10, FAM47C, TIMP1, ASB12, AWAT1, PABPC1L2B, ZCCHC12, AWAT2, RLIM, NCBP2L, KLF8, MPC1L, ARMCX6, ZNF157, FAM9A, BCAP31, P2RY8, MAGEA9, ARSF, MAGT1, SPRY3, ZNF182, GAGE1, ZDHHC9, YY2, RBMXL3, REPS2, CENPVL1, TCEAL5, MAGEA4, ZNF185, MAGEB5, TBL1X, GLA, FAM47A, PNMA3, PPP2R3B, EIF1AX, AMELX, TCEANC, SSX4B, SSX5, SASH3, PNMA6A, SPIN4, CTAG1A, NAP1L3, TMSB15A, CYBB, NAA10, PRPS1, GAGE12F, ASB9, TEX13C, STS, HSFX2, DMD, ARMCX4, RHOXF1, PRPS2, CXorf51A, SPACA5B, RTL5, KCNE5, BEX5, DYNLT3, GAGE10, SLC25A6, BMP15, IL1RAPL1, ZNF275, YIPF6, TMEM185A, CT47A10, CACNA1F, TBC1D8B, HSFX4, EOLA2, CT47A3, NXF3, DDX3X, CHST7, TIMM17B, GLOD5, PHF6, CLCN5, TCP11X2, TMEM35A, FAM3A, FHL1, FAM156B, DMRTC1B, XKRX, ATRX, SATL1, SLC25A14, RPS6KA3, WAS, SRPK3, MCTS1, BCORL1, ZNF711, MPP1, RBMX2, ETDB, CTAG1B, MAGED4B, IQSEC2, MAGEA3, TENM1, CBLL2, KDM5C, DRP2, PRRG3, GDPD2, SPANXN1, NALF2, KLHL13, RPS6KA6, EGFL6, RAB40AL, MMGT1, PNMA6F, FLNA, SMS, USP26, APEX2, SPIN3, TCEAL2, MAGEA1, EDA2R, MAGEA2, ASMT, KLHL4, IL1RAPL2, MAGED2, INTS6L, CA5B, SSX7, SLC16A2, EFNB1, LPAR4, EFHC2, P2RY4, HNRNPH2, TFDP3, XAGE1B, ARMCX1, CT47A2, RTL9, GAGE12D, TCEAL4, PIGA, AIFM1, CT47A4, CSAG1, SLC25A5, EDA, XK, L1CAM, WDR45, ARSL, TCEAL3, GDI1, MCF2, CD40LG, CT47B1, OPN1MW, RHOXF2B, SPANXN4, MAP3K15, KRABD4, FAM236B, NAP1L2, ZNF630, CTPS2, KDM6A, RAB9B, RTL8C, MAGEE1, FRMD7, SLC9A6, PLP1, ATP6AP1, WNK3, PCDH11X, ARAF, IGSF1, COL4A5, PIN4, ITM2A, ZMYM3, PAGE1, SYTL5, OTUD6A, ZCCHC13, GAGE12H, G6PD, GPR173, TRO, ETDC, XAGE3, RTL4, SPIN2A, PPP4R3C, PLCXD1, KCND1, TENT5D, ENOX2, MAP7D3, SSX2B, FTHL17, ERAS, PABPC1L2A, MAGEB4, MAGEB10, ATXN3L, GPRASP3, SLC6A14, RAB41, SHOX, PQBP1, PDZD4, ACSL4, GAGE13, HDAC8, TNMD, CT45A5, NSDHL, GPR34, GPR101, SAGE1, TSC22D3, SPANXB1, NONO, SPACA5, ZFP92, PLXNB3, LAMP2, SPANXN5, MID1, TSPYL2, TSPAN6, DCAF8L1, H2AB3, CDX4, MAOA, PORCN, HPRT1, KIAA1210, MAGEB16, ADGRG4, F9, DNASE1L1, RTL8B, AMER1, MAGEA9B, PWWP3B, CTAG2, MAGEB17, GPM6B, PGRMC1, HTR2C, GLRA2, NKAP, AR, GUCY2F, PRRG1, ASB11, RPS4X, VCX2, IDH3G, CT47A9, CCDC120, MORC4, IGBP1, CXorf49B, CT47A5, ZCCHC18, TCEAL9, ETDA, TCEAL8, TAF9B, PHKA2, MID1IP1, FAM9B, GABRQ, STAG2, GPR174, GAGE2A, SHROOM2, USP27X, ADGRG2, ZFX, GRIA3, FAM47B, RBM3, CYLC1, PAK3, SUV39H1, ZC3H12B, NHSL2, GAGE12G, P2RY10, ARHGAP36, FAAH2, PSMD10, IL13RA1, UBQLN2, FAM236A, ARX, GK, XIAP, SYN1, IKBKG, MAGEE2, GAB3, TEX28, HEPH, BGN, CSTF2, SPANXN3, ALAS2, GPRASP1, BEND2, SPANXN2, RAI2, MAGEB18, RNF128, SMIM10L2B, DCAF12L1, WWC3, OGT, ARHGAP6, NUDT11, CT55, MAGEA2B, SH2D1A, PLAC1, SLC6A8, PAGE5, OPHN1, SYAP1, CENPVL3, FGD1, H2BW2, F8A3, MSN, MAP7D2, POLA1, CT47A1, TMEM47, WDR13, MTMR8, PHF8, CDK16, SLITRK4, AP1S2, CCNQ, SOWAHD, TRAPPC2, LAGE3, UBE2NL, SYTL4, GAGE12C, CT47A8, TGIF2LX, ZNF41, TAF1, COX7B, BRWD3, PJA1, DLG3, SLC7A3, HUWE1, SLC9A7, NOX1, MXRA5, CT47A11, CT47A7, FOXR2, CHM, CRLF2, VCX3A, EOLA1, SSX4, SAT1, SMIM10L2A, EBP, GJB1, ELK1, CT45A6, RBBP7, RTL3, PFKFB1, FRMPD3, PGAM4, CT45A3, TMSB15B, UBL4A, IL3RA, TREX2, UBA1, RPL10, MAGEB6, SMC1A, STARD8, USP9X, FMR1, CCNB3, VEGFD, PAGE3, OTC, DUSP21, NLGN4X, PHKA1, RAP2C, MAGEH1, SHROOM4, CETN2, RPL36A, HSFX1, DGAT2L6, PAGE4, GAGE12J, AFF2, PNMA5, BEX3, GAGE12E, HSFX3, NHS, TCEAL1, OCRL, GPR50, CLTRN, PDZD11, CHRDL1, UPF3B, ESX1, STK26
Column: 41467_2022_34264_MOESM6_ESM.xlsx-S8no-Supplementary_Figure_8no

Genes (717): TCEAL5, PLP2, CHST7, WNK3, ZBTB33, ETDA, DGAT2L6, PLXNA3, FAM236D, ARHGAP6, MAGEE1, PCDH11X, SLC10A3, SMIM10, PIM2, FAM236C, MTMR1, FRMPD3, FAM3A, TGIF2LX, CTAG2, TRO, RPGR, GAGE12E, SLC25A53, FAM133A, TEX13C, MAOA, TRAPPC2, ARSD, TCP11X2, TXLNG, ZC3H12B, ARHGEF6, DDX3X, MAGED1, HSFX4, MAGEB17, NEXMIF, GPC3, ZFX, PLAC1, STK26, CT47A5, NSDHL, EFHC2, RTL3, GAGE12G, RTL4, LRCH2, FUNDC1, SPIN2B, NOX1, TEX13D, HDAC8, AMER1, ZDHHC9, TSPYL2, FAM156A, RAB9A, RNF128, TLR8, DGKK, TBX22, XAGE2, SPANXD, BCORL1, MAGEB6, RTL9, YY2, ASB12, CT47A7, PHF8, ATG4A, ARHGEF9, IL13RA2, SPANXN2, RPL36A, ARX, CXorf51B, CT47A8, GPR119, CBLL2, PDZD11, MECP2, GAGE2E, TCP11X1, BMX, VSIG1, RBM41, ZNF280C, DDX53, PCYT1B, PGAM4, RAP2C, SSX2B, EOLA1, ASB11, FHL1, UBE2NL, MXRA5, NALF2, JADE3, FAM47A, ITM2A, POU3F4, MAGEA12, GLA, ZXDB, DCAF12L1, TSPAN7, ADGRG2, NCBP2L, L1CAM, DRP2, TNMD, PHF6, TCEAL1, AWAT1, SSX4, NUDT10, NYX, MAGIX, ALAS2, XIAP, TEX13B, ELF4, KDM5C, GDPD2, EDA2R, GPC4, FAM236A, DOCK11, CLTRN, SLC7A3, GAGE13, OPN1LW, MAGEA9B, TIMM8A, MAGED2, MTMR8, PJA1, NKRF, DMD, BRCC3, MPC1L, REPS2, PRAF2, CT47A12, SOWAHD, SRPK3, ARMCX3, SLITRK4, GLOD5, CTPS2, ARMCX5, EOLA2, GPM6B, TENT5D, F9, ARSF, KCNE5, CXorf49, TCEAL9, ZXDA, SLC6A14, MID1IP1, PLXNB3, GAGE1, PRRG3, LANCL3, PORCN, GAGE12J, FAM236B, VCX2, NKAP, DUSP9, DLG3, TCEANC, SLC16A2, MAGEC1, KCND1, MAOB, ACE2, LHFPL1, GPR82, SPANXN1, ZNF275, FUNDC2, IL1RAPL2, MPP1, DUSP21, SRPX, DCAF8L1, ZIC3, CYSLTR1, EBP, PLP1, IDH3G, PNMA6E, SPACA5, SMIM10L2A, PASD1, CACNA1F, CSAG1, CD99, PHEX, SAT1, SLC9A6, BMP15, CT47A1, ELK1, PDHA1, IRAK1, GAGE10, RHOXF1, GPR174, ABCB7, MAGEB10, RAB41, RRAGB, ZNF674, HTR2C, CXorf49B, SPANXN3, MAGEB2, ERAS, GABRE, FMR1, MTCP1, CUL4B, PHKA2, FAM47C, FAM9A, CTAG1A, LONRF3, FLNA, KLHL13, CT47A6, MAGED4, PNMA6A, FAM120C, NUDT11, MSN, IGSF1, ARSH, RBMXL3, KLHL4, SCML2, SLC9A7, CENPVL2, ATXN3L, TREX2, RPS6KA3, USP26, UPRT, MAP7D2, PRKX, CYBB, SH3BGRL, HEPH, CSF2RA, RNF113A, RHOXF2, CENPVL3, GAGE12H, OPHN1, SPANXA1, TIMM17B, SYP, PPEF1, TEX13A, FGF16, MAGT1, MCF2, VCX, CT47A11, SHROOM4, MED12, SPANXN4, XAGE1A, PWWP3B, SAGE1, TENM1, GATA1, SMIM10L2B, GRIA3, TRPC5, CDK16, DMRTC1, GPR101, ATRX, ASMTL, GK, CCNQ, KLHL15, CT47A9, CT47A4, SATL1, PAGE2, CT45A10, FAM9B, CAPN6, DMRTC1B, POLA1, PNMA5, ZRSR2, ETDC, BEX2, MORF4L2, MAGEB5, DCAF12L2, VCX3B, KRABD4, MBNL3, DIPK2B, CCNB3, TCEAL4, CT45A3, KIAA1210, PRRG1, LAGE3, DYNLT3, ATP1B4, CCDC120, ARMCX4, FGD1, NXF2, CT47A2, ZNF75D, NHSL2, EGFL6, OPN1MW, FAM47B, SNX12, SPIN3, PAGE4, NLGN4X, LDOC1, GSPT2, GABRA3, SYN1, UTP14A, GAGE12F, HSD17B10, ZCCHC12, ARHGAP36, XAGE5, HCFC1, PABPC1L2B, P2RY10, GPR50, IDS, SLC6A8, ZCCHC13, VAMP7, PABPC5, NAP1L2, EIF2S3, OPN1MW2, IQSEC2, FOXR2, MAGEE2, IL3RA, TFE3, BEX3, ASMT, STARD8, MAGEA2B, TSC22D3, CT45A9, RTL8B, PLCXD1, CT47A10, MAGEB1, SPIN2A, PAGE1, ZNF630, VCX3A, TFDP3, IKBKG, EFNB1, S100G, MAGEA10, FOXP3, CHRDL1, MAGEH1, P2RY8, ZNF185, H2AB1, PNMA3, SLC25A5, NRK, MMGT1, ARMCX2, SLITRK2, ZDHHC15, GJB1, COX7B, XKRX, ZNF157, TMSB4X, ACSL4, AVPR2, CITED1, LPAR4, PCDH19, PNMA6F, RBMX2, SPIN4, H2BW2, CENPVL1, CCDC160, NXT2, SSX5, TMEM35A, FTHL17, CT47A3, FTSJ1, F8A2, PHKA1, TCEAL6, USP51, SH2D1A, FGF13, H2AB2, NONO, RAB33A, CT47B1, SASH3, PAGE3, CDX4, KLF8, OCRL, SPANXB1, AKAP4, MAGEA4, GABRQ, SYTL4, PRDX4, PFKFB1, RAB39B, ASB9, HDX, SHOX, WDR13, CYLC1, ZFP92, HUWE1, F8A1, MAGEA3, USP9X, MAP3K15, ITIH6, TBC1D8B, ARMCX1, AMMECR1, MAGEA6, EDA, CNGA2, SOX3, RAB40A, DCAF8L2, PIN4, PPP2R3B, RTL8C, OTUD5, MSL3, GLRA2, CD99L2, AR, H2BW1, NAA10, CXCR3, CT45A8, GDI1, RPL39, GPR34, WWC3, GAGE2A, RPS6KA6, ARMCX6, MCTS1, NXF2B, BEND2, DHRSX, PQBP1, UBL4A, CXorf51A, STAG2, RPS4X, STS, RAB40AL, NAP1L3, GPRASP1, CDKL5, SLC35A2, P2RY4, BCAP31, GAGE12C, ABCD1, OGT, FAM50A, SMARCA1, ACTRT1, ZNF449, RTL5, ZCCHC18, RPL10, SCML1, CLDN2, HSFX2, KLHL34, HSFX3, PPP4R3C, OR13H1, HSFX1, TSPAN6, PPP1R2C, CLCN4, PNPLA4, CTAG1B, TIMP1, AIFM1, PAK3, PRICKLE3, TMSB15A, ETDB, TBL1X, GUCY2F, LAMP2, RIBC1, CT55, CETN2, BRS3, BCOR, DNASE1L1, BEX5, ARL13A, BCLAF3, ITGB1BP2, SMS, MAGEA8, CT45A6, CD40LG, FRMPD4, PAGE2B, RHOXF2B, APOO, SYAP1, IL1RAPL1, CA5B, ZNF81, CHM, MAGEC2, UPF3B, KDM6A, COL4A5, MAGEB18, CASK, SEPTIN6, MAGEC3, WDR45, USP27X, OPN1MW3, ARAF, CLDN34, AWAT2, HNRNPH2, IL13RA1, AFF2, IGBP1, CRLF2, IRS4, PDZD4, OTUD6A, TAF9B, MAGEA11, AGTR2, TLR7, MAGEA1, SPANXN5, SLC25A43, SPRY3, MAGEA9, MAGED4B, CNKSR2, RAI2, BEX1, SMC1A, NR0B1, MAGEA2, PABPC1L2A, INTS6L, ARHGAP4, FAM9C, PNCK, TRMT2B, RBM10, MID1, VEGFD, XAGE1B, PLS3, ZBED1, SYTL5, XAGE3, GPRASP3, SSX7, TAB3, APEX2, MAP7D3, VGLL1, CLCN5, TMEM47, TEX28, CFAP47, UBA1, RIPPLY1, CT45A5, TKTL1, NUP62CL, CT45A1, SLC38A5, GPR173, CSAG3, WAS, CT45A7, C1GALT1C1, TAF1, ENOX2, ADGRG4, ZMAT1, FAM156B, IL2RG, XK, H2AB3, ZMYM3, ARSL, GRPR, PGRMC1, FAAH2, AP1S2, TCEAL3, ZNF41, SLC25A6, ZNF182, UBQLN2, SSX3, MAGEB16, TCEAL2, GAGE12D, NHS, SPANXA2, GNL3L, SUV39H1, ATP7A, TMEM185A, FOXO4, TBC1D25, DACH2, RTL8A, BGN, YIPF6, RBM3, ZNF711, OTC, RPA4, ATP6AP1, CT45A2, RBBP7, PRPS2, RS1, PSMD10, TMSB15B, G6PD, PRPS1, MAGEB3, PGK1, IL9R, TAF7L, TCEAL7, GYG2, GAB3, F8A3, RLIM, F8, PPP1R3F, PIGA, EIF1AX, MAGEB4, SPACA5B, SPANXC, NXF3, SLC25A14, BRWD3, DCX, MORC4, PAGE5, RAB9B, SSX4B, APOOL, AMELX, SHROOM2, MTM1, CHIC1, FRMD7, USP11, BTK, CSTF2, CSAG2, ARR3, AMOT, ESX1, HPRT1, ERCC6L, TCEAL8, UBE2A
Column: 41467_2022_34264_MOESM6_ESM.xlsx-S8no-Unnamed_7

Paper: PMC9630267 (part 2 of 3)
